Source: Rummagene, which extracts columns of genes from supplementary tables. Genes are given as human symbols even where the study used another organism, and not in the table's order.

Genes (6): HGF CXCL12 CSF1 LTA TNF IL16
Column: mmc1.pdf-48-IL9

Genes (5): CCL4 CXCL10 CXCL9 CCL5 CCL11
Column: mmc1.pdf-49-Unnamed_0

Genes (16): IL16 CLEC11A HGF CCL4 PDGFB CCL5 LTA KITLG CSF1 CCL27 TNF CCL11 CXCL9 IL9 CXCL12 CXCL10
Column: mmc1.pdf-51-Unnamed_0

Paper: PMC12284792
